Paper: PMC10937644
Source: Rummagene, which extracts columns of genes from supplementary tables. Genes are given as human symbols even where the study used another organism, and not in the table's order.

Column: 41598_2024_54259_MOESM1_ESM.xlsx-SNP_lookup-Unnamed_9
Genes (168): ABCG2 ADARB1 ADCY3 ADCY5 ADCY9 ADGRB2 AGBL4 APOE ARG1 ARMH3 AS3MT BARHL2 BCDIN3D BCL11A BDNF BMAL1 BNIPL BPTF BRINP3 C20orf203 C8orf90 CADM1 CADM2 CADPS CALCR CALN1 CAST CCDC171 CCDC39 CCK CCNE1 CD47 CDH7 CELF1 CELF4 CLU CNRIP1 COL16A1 CPNE8 CREB1 CRTAC1 CXXC5 DCC DENND4A DHFR2 DMXL2 DPYD ELAVL4 ELOVL7 ENTPD6 EPN2 ERBB4 ETV5 FAIM2 FAM241A FARP1 FBXL17 FGFR4 FHIT FNDC4 FOXN3 FOXO3 GALNT10 GALNT16 GATA3 GCKR GGNBP2 GIGYF2 GIPR GNGT1 GNPDA2 GPR61 GPX1 GRID1 HAT1 HECTD4 HIVEP1 HNF4G HS6ST3 HSD17B12 HYKK IKZF4 JADE2 JMJD1C KCNB2 KCNG2 KCNJ12 KCNQ5 KDM4C KHDC1 KLB KLC1 KLF3 L3MBTL3 LHFPL3 LMX1B LRFN2 LRRN2 MACROD2 MC4R MCM9 MDFIC MMS22L MSL2 NADK NEGR1 NOVA1 NPC1 NRXN3 NUFIP2 OLFM4 PABPC4L PATJ PCSK1 PDE1C PDE4B PDE4C PDIA6 PGPEP1 PIN1 PLCH2 PLCL1 PLK2 POC5 PRKN PTBP2 PTPRF PURG RANBP17 RARB RASA2 REEP3 RFX3 RNF180 RPGRIP1L RPS26 SEC16B SH2B1 SIK2 SLC22A23 SLC2A2 SLC39A8 SNX29 SOX5 SPHKAP SRR STK24 STXBP6 SYT13 TAL1 TAOK2 TCEA2 TCF4 TCF7L2 TFAP2B TLR4 TMEM18 TNNI3K TNRC6B TRIM66 UBE2E3 UNC5D VIRMA VWC2 WNK1 ZFHX3 ZMIZ2 ZNF12
